Paper: PMC6036754 (part 5 of 6)
Gene lists read by software from the paper's tables and supplementary files (Rummagene). Names were converted to human gene symbols, whatever the organism studied; row order is not kept.

Column: ijbsv14p0833s1.xlsx-metabolic-metmodule4
Caption: Table S1  Click here for additional data file
Genes (492): ACAA2, ACBD5, ACTL6A, ADAMTS9, ADCY3, ADGRD2, ADHFE1, ADTRP, AKAP8L, ALKAL2, ALOX12, ANGPTL3, ANKRD11, AP2M1, APLP1, APOBEC2, APOO, AQP4, ARFGEF3, ARHGAP18, ARHGDIB, ARHGEF37, ARL5B, ARMCX4, ARPC5, ASB17, ASB9, ASTN2, ATG4A, ATG4D, ATP1B3, ATP2B2, ATP4A, ATP5ME, ATP7A, ATRAID, B3GAT1, B4GALNT1, BCHE, BCKDHA, BIK, BMP5, BORCS6, BRMS1, C16orf89, C1orf35, C3orf18, C4BPA, C5, CACHD1, CACNA1C, CACNA1I, CAND2, CARF, CASP2, CCBE1, CCDC110, CCDC7, CCKAR, CCKBR, CCNJL, CD160, CD70, CD9, CDC42, CDCA4, CDH2, CDNF, CEACAM6, CELA1, CEP162, CFAP65, CFAP91, CHCHD1, CHIA, CHST8, CIMAP1D, CKB, CKM, CKMT2, CLDN6, CLIC6, CLSPN, CLSTN3, CLTRN, CLUL1, CNIH2, CNN2, CNTD1, COL2A1, COPB1, CORO1C, CPA2, CPAMD8, CPEB2, CPSF3, CPT1C, CRYBB2, CTDSP2, CTSZ, CUX2, CXCL17, CYFIP2, CYP2C8, CYP4Z1, CYSTM1, DCAF1, DCTPP1, DEAF1, DEFB103A, DEFB103B, DENND10, DGKD, DLD, DLG4, DMAC2, DMD, DMP1, DNAJC6, DNAJC9, DNER, DRD5, DRICH1, DSCAML1, DUSP19, DUX4, ECI2, ECM1, ECT2, EDA, EDIL3, EEF1AKMT3, EEIG2, EHHADH, EIF3M, ELMOD3, EMILIN2, ENPP5, ENTREP1, EPG5, EPHA2, EPN1, EPN2, EPOR, ERCC6L2, ERO1B, ESRRB, ESRRG, F12, FAM107B, FAM110D, FAM149A, FAM168A, FAM222A, FBP2, FBXL13, FBXL20, FGA, FGD4, FGF11, FGG, FIS1, FKBP2, FNDC5, FOLR1, FOXD4L1, FRAT2, FREM2, GABRB2, GBGT1, GGT7, GH2, GHRL, GIT1, GNG12, GNMT, GOLGB1, GOT1, GPER1, GPR155, GPR83, GPRC5C, GPT2, GRAMD1C, GRB10, GRIP2, GSK3A, GSTA4, GSTT1, GSTT2, GTF2F2, GULP1, H4C4, HDC, HDLBP, HMGCS2, HNRNPL, HOMER2, HPN, HS3ST4, HSPA1L, HTR1E, IGSF11, IL17C, IL34, ING1, ING4, INPP1, IRX1, IRX3, ITGB1, ITIH5, JUN, KCNE2, KCNJ15, KCNJ16, KCNMB1, KCNMB2, KCNQ1, KCTD2, KIAA1191, KIAA1958, KLF5, KPNA2, KRT20, KRT25, KRT6B, KRT83, KRTAP2-1, LARP6, LEO1, LGALS12, LGR4, LHB, LIFR, LOC728392, LRIG1, LRP1B, LRRC17, LRTOMT, LSM2, LTB4R2, MAP3K11, MAP3K2, MARCHF1, MATCAP2, MDH1, ME3, METTL8, MICALL1, MIGA2, MLYCD, MMP10, MPC1, MPDU1, MPP2, MPPED1, MRPL43, MRPL52, MRPS24, MTURN, MUC15, MYB, MYEOV, MYF5, MYL4, MYOG, MYRF, MYRIP, NAA10, NEK4, NLRP1, NME9, NR2C2AP, NSG2, NUP54, NUTF2, OIT3, OR4D2, OR51I1, OR7A10, ORMDL3, OSGEP, OXCT1, PAGR1, PAIP2B, PAK3, PALM3, PARP3, PCDH9, PCDHB8, PCNX4, PDE3A, PDHB, PDHX, PDIA2, PDILT, PER2, PES1, PEX7, PFDN2, PFKP, PHYHD1, PIK3C2G, PIP5KL1, PLA2G4D, PLCXD3, PLEKHJ1, POC5, POU3F1, POU5F1, POU5F1B, POU6F1, PPP1R12B, PPP1R3C, PPP2R3A, PRKAA2, PRMT5, PSD, PSMC3, PSMC4, PSMD2, PXMP2, RAB11FIP2, RAB26, RABEP2, RAP1GAP2, RAPGEF4, RASSF10, RBBP8NL, RBM12, RBM17, RBM20, RBM45, RBMS2, RBPMS2, RCN2, RDH10, REEP1, RFC1, RFPL2, RFX6, RGMB, RGN, RGS22, RHOBTB1, RIMS3, RNF212B, RPAP3, RPL38, RPRM, RTL5, S100A13, S100A14, S100A6, SAMD11, SAP30, SARM1, SCNM1, SCPEP1, SCUBE2, SEH1L, SERPINA4, SERPINA5, SERTM1, SESN1, SGSM2, SH2B1, SH3BGR, SH3GL2, SIDT2, SIGLEC11, SIK2, SIRAL2, SIRT4, SIVA1, SKP2, SLC13A3, SLC16A10, SLC16A7, SLC22A25, SLC25A30, SLC26A9, SLC29A4, SLC2A12, SLC39A14, SLC41A1, SLC4A2, SLC60A1, SLC7A10, SLC7A8, SLCO1A2, SMDT1, SMNDC1, SMO, SNPH, SPC25, SPINT3, SPRR4, SPTBN1, SPTSSB, SRL, SRR, SST, STAMBPL1, STIM1, STK16, STT3B, STUM, STX12, SUSD4, TAF13, TAOK2, TBC1D14, TBKBP1, TCF15, TDRP, TECPR2, TEX9, TFAP2A, TFB2M, THAP10, THOC6, TIMP2, TLCD3B, TLCD4, TM7SF2, TMED6, TMEM106B, TMEM116, TMEM132B, TMEM132C, TMEM151A, TMEM17, TMEM74, TMPO, TMPRSS2, TMT1A, TNFRSF13B, TNNT2, TOLLIP, TPD52L1, TRIM50, TRIM73, TRIM74, TRPV1, TTC7B, TWF1, TXNRD3, U2AF2, UBE2QL1, UNC119B, UNC80, USE1, USP13, USP43, VCY, VCY1B, VMA12, VPS39, VRK1, VRTN, VSIG2, WASF3, WBP1, WDFY2, WDPCP, WDR64, WDR81, WIPF3, WIZ, WNT8B, ZDHHC4, ZNF213, ZNF254, ZNF280B, ZNF287, ZNF316, ZNF385B, ZNF444, ZNF497, ZNF503, ZNF546, ZNF57, ZNF619, ZNF622, ZNF646, ZNF677, ZNF718, ZNF74, ZNF844, ZSCAN26

Column: ijbsv14p0833s1.xlsx-metabolic-metmodule5
Caption: Table S1  Click here for additional data file
Genes (548): A1CF, ABCG2, ABCG5, ABCG8, ABHD12, ABHD14A, ABHD6, ACADM, ACE2, ACO2, ACOX2, ACSL5, ACY1, ADCK1, ADGRG7, ADH1A, ADH4, ADH6, AFAP1L2, AHCYL2, AIFM1, AK1, AKAP19, AKR7A3, AKT2, ALDOB, ALPI, ALPK3, ANK3, ANKRD9, ANO10, ANPEP, AP1S1, APOA1, APOA4, APOB, APOBEC1, APOC3, AQP10, AQP11, ARHGAP32, ARMC1, ASAH2B, ASL, ASNS, ATOSB, ATP10B, ATP1A1, ATP5F1C, ATP5IF1, ATP5MJ, ATP7B, ATP8A1, ATRN, AXDND1, B3GALT5, B3GNT5, BCO1, BLTP1, BOD1L2, BPHL, BRI3BP, BSPRY, BST1, BTD, BTG3, BUB3, C11orf86, C15orf40, C17orf78, C1orf210, C2CD2L, C4orf33, C6orf62, C8G, CACFD1, CASK, CASP5, CAT, CAVIN4, CBR1, CCDC25, CCDC85C, CCL15, CCL25, CCL28, CD68, CDHR2, CDHR5, CDIN1, CDKN2B, CDX1, CDX2, CELF6, CEP290, CES2, CFDP1, CHAF1A, CHCHD10, CHEK2, CHFR, CHMP4C, CHN2, CHP2, CHST5, CIAO2A, CIB2, CIDEB, CISD1, CISD3, CKAP2L, CKMT1A, CKMT1B, CLCA4, CLK4, CLYBL, CMSS1, CNDP1, COPS5, COX4I1, COX5B, COX6A1, COX6C, COX7B, COX7C, COX8A, CPT2, CPTP, CRYL1, CXCR3, CYB561D1, CYBRD1, CYP2C19, CYP3A4, CYP4F12, CYP4F2, CYP4F3, DCPH1, DDX54, DEPDC7, DESI1, DGAT1, DGKA, DHRS1, DHRS11, DHRS4, DHRS4L2, DISP2, DLAT, DOLPP1, DPP4, DPY19L1, DQX1, ECE1, ECHS1, ECSIT, EDN3, EHBP1L1, ELN, ENDOG, ENPP3, ENPP6, EPHA1, EPHA4, ERICH4, ERMARD, ESRRA, ETFA, ETFDH, FABP1, FABP2, FAM229B, FAM3C, FAM47C, FAM76A, FBP1, FGF4, FLNA, FLVCR1, FOLH1, FUOM, GALM, GAST, GBA3, GCG, GDA, GDPD2, GGT6, GIP, GIPC2, GK, GK3, GLE1, GLOD5, GLRX, GLS, GNA11, GNB5, GOLGA4, GOLT1A, GPA33, GPATCH4, GPR35, GRAMD4, H2BC17, HACL1, HADH, HADHB, HAPLN4, HAT1, HCCS, HDHD3, HEBP1, HECTD3, HHLA2, HIBADH, HIF3A, HKDC1, HMGB1, HNF4G, HOOK2, HSD11B2, HSD17B11, HSD17B2, HTATIP2, HYOU1, IDH3A, IDNK, IER5, IFNAR2, IFT172, IGFBP5, INPP5J, INSC, INSM1, ITGA5, ITPKA, IYD, JDP2, KDM1A, KDM3B, KHDRBS1, KIF13A, KIF1B, KLHL29, KNOP1, KRT12, LACTB2, LASP1, LCMT2, LCOR, LCT, LEAP2, LGALSL, LILRA5, LRP4, LRRC19, LRRC66, LRRC75A, LZIC, MALL, MALRD1, MAN2C1, MAOA, MAP2K2, MAP2K4, MAP7D3, MAPKAPK2, MARVELD3, MAST3, MATN2, MCRIP2, MED14, MED24, MEP1A, MEP1B, MGST2, MIA2, MICOS10, MIEF1, MIER3, MLIP, MMAA, MME, MMP28, MMP3, MOB3B, MOGAT2, MOGAT3, MON1A, MPND, MPP1, MRPL35, MRS2, MS4A8, MSRB2, MTFR1, MTFR1L, MTTP, MUC17, MVB12A, MVP, MYO15B, MYO1A, MYRFL, NAALADL1, NAT1, NAT2, NAT8, NBL1, NCKAP5, NCOA4, NDFIP1, NDUFA11, NDUFAF5, NDUFS2, NDUFS3, NDUFS7, NHERF1, NHSL3, NIPSNAP1, NMNAT1, NMT2, NMUR2, NOS2, NPC1L1, NPNT, NPW, NR1H3, NR1H4, NR1I2, NSMCE4A, NUAK2, NUDT2, NUP107, NXN, OTC, OTUD6B, OXNAD1, PABPC3, PAFAH2, PAG1, PANK1, PBLD, PCK1, PCK2, PCSK5, PDAP1, PDE6H, PDHA1, PDLIM1, PDLIM2, PDPN, PDXP, PDZD11, PDZK1, PEBP1, PECR, PEDS1, PEPD, PGM1, PHF21A, PHLPP2, PITPNA, PJA1, PLA2G12B, PLAC1, PLCB3, PLD1, PLEKHG6, PLPBP, PLS1, PNKP, PNN, PPP1R14D, PPP2R2D, PRAP1, PRKRIP1, PRPS1, PRR13, PRRX1, PRSS12, PSMB8, PTGR2, PTK2B, PTPN9, PTRHD1, PYCARD, RAB17, RAB8A, RANBP17, RBKS, RBP2, REEP6, RERG, RETSAT, RFC4, RGP1, RILP, RLIM, RMDN1, RMDN3, RNF186, RNPEP, RPL23A, RPS6KA1, S100A2, S100G, SACK1F, SCG2, SCO2, SDCBP2, SDHA, SDHD, SEC16B, SERPINB1, SFT2D2, SI, SLC13A2, SLC15A1, SLC16A9, SLC20A2, SLC22A4, SLC23A1, SLC25A20, SLC25A34, SLC25A37, SLC25A5, SLC26A3, SLC27A1, SLC27A2, SLC28A2, SLC2A2, SLC2A5, SLC30A1, SLC31A1, SLC35G1, SLC37A4, SLC39A5, SLC3A1, SLC46A3, SLC51A, SLC51B, SLC52A3, SLC5A1, SLC67A1, SLC6A19, SLC6A8, SLC7A9, SMIM24, SMPD1, SMPD3, SMYD3, SNTG1, SOD1, SORD, SOS1, SPINT1, SPPL2A, SPPL2B, SRPK2, SSUH2, ST14, ST6GALNAC4, STAP2, STARD4, STK39, STRADB, STX3, SULT1A1, SULT1A2, SULT1A3, SULT1A4, SULT1B1, SULT1E1, SULT2A1, TBC1D13, TBX3, TCEA2, TCN2, TET3, TFPI, THOP1, TIMM8B, TINAG, TKFC, TM4SF20, TM4SF4, TM4SF5, TM6SF2, TMEM106C, TMEM117, TMEM120A, TMEM139, TMEM164, TMEM168, TMEM220, TMEM256, TMEM45B, TMEM53, TMPRSS15, TMT1B, TNFRSF11A, TNIK, TOR2A, TP53INP2, TPD52, TPK1, TPMT, TPPP, TPRG1L, TPTE, TRANK1, TRAPPC14, TREH, TRHDE, TRIM15, TSPAN7, TUBAL3, TXN2, UBA7, UGT2A3, UGT2B17, UGT2B28, UQCRC1, UQCRC2, UQCRQ, VAMP7, VHL, VIPR1, VMO1, VNN1, VPS36, VSIG10, VSTM2A, VTA1, WASF2, WNT5A, XDH, XPNPEP1, XPNPEP2, XPOT, YKT6, ZBED2, ZCCHC10, ZDHHC11, ZG16, ZNF488

Column: ijbsv14p0833s1.xlsx-metabolic-metmodule6
Caption: Table S1  Click here for additional data file
Genes (203): ACP5, ADAMDEC1, ADGRE2, ADGRE3, AKR1B1, ALOX5AP, APOBEC3A, APOC1, APOE, AQP9, AREG, ARL15, ASAH1, ATP2B4, ATP6V0D2, B3GLCT, BCL10, BCL2A1, BTBD19, C1QA, C1QB, C1QC, C1S, C3AR1, C5AR1, CASS4, CASZ1, CCDC3, CCL18, CCR1, CD14, CD163, CD274, CD300A, CD300LF, CD37, CD4, CD53, CD55, CD72, CD80, CD81, CD83, CDK7, CDR2, CHST2, CLEC4E, CMKLR1, CMTM2, COLGALT1, CPA3, CREB5, CREM, CSF1R, CSF3R, CTSL, CXCL6, CXCR2, CYBB, CYRIA, DBP, DNAJA1, DPEP2, DUSP10, DUSP2, EGFL6, EN2, EXD3, F2RL2, FAS, FCER1G, FCGR3A, FCGR3B, FCMR, FCN1, FGF2, FGR, FHL2, FMO3, FNDC3B, FOLR2, FPR2, FPR3, GCAT, GNS, GPNMB, GPR34, GPR55, GPR65, GPSM3, GPX1, HAVCR2, HCAR3, HCK, HOXA4, HPGDS, HS3ST2, ICAM1, IFI30, IGSF6, IL2RA, IL33R, ITGA4, ITGB2, KLHL6, KMO, LAPTM4A, LAPTM5, LCP1, LCP2, LEMD1, LGMN, LILRA2, LNPEP, LPCAT2, LST1, LY86, M6PR, MACC1, MAFB, MAT2A, MMP7, MNDA, MOXD1, MPEG1, MRC1, MS4A14, MS4A4A, MS4A6A, MS4A7, MSN, MYO1F, MYO5A, MYOF, NCF2, NFIL3, NPL, OLR1, PARVG, PDE3B, PFKFB3, PHLDA1, PLA2G7, PLAU, PLEKHO2, PROK2, PTPRE, PYGL, R3HCC1L, RABEP1, RELB, RGS18, RHEB, RRAGD, RUBCNL, RUNX3, S100A12, S100A8, S100A9, SAMD4A, SAMSN1, SCN8A, SDC2, SELL, SEMA6A, SERF1A, SERF1B, SERPINB2, SERPINE1, SGIP1, SH2D2A, SIGLEC7, SKIC8, SLA, SLC12A7, SLC15A3, SLC39A6, SMIM15, SNCA, SRGN, STING1, STRIP2, SYTL3, TIGAR, TLR1, TLR2, TLR4, TLR8, TM6SF1, TMEM255A, TMEM71, TNFAIP6, TNFRSF12A, TNFRSF6B, TPP1, TREM2, TRPC6, TSLP, TSPAN4, TUBB6, TYROBP, WIPF1, ZEB1

Column: ijbsv14p0833s1.xlsx-metabolic-metmodule7
Caption: Table S1  Click here for additional data file
Genes (405): ABCA6, ABCB8, ABCD1, ABCF1, ACKR1, ADCY5, ADGRG1, ADIPOQ, ADORA1, AGFG2, ALCAM, ALDH4A1, ALKBH6, AMOTL2, ANK2, ANO2, ANXA6, AOC3, ARHGAP27, ARHGEF16, ARMC7, ATAD3A, ATAD3B, ATP13A2, AUTS2, AVL9, AXIN1, BAG6, BANF1, BCL7A, BNC2, BRAT1, BTBD9, BTG4, BUB1B, C14orf132, C18orf54, C1orf159, C1orf216, C2, C7, CA2, CABIN1, CADM1, CAVIN2, CBX8, CCDC24, CCDC87, CCNA2, CCNE1, CCNO, CDCA2, CDK18, CDK2AP2, CDK5, CEBPA, CENPT, CERS4, CERT1, CFAP92, CFH, CFHR1, CFHR2, CFL2, CHDH, CHL1, CHRDL1, CHRNA6, CHTF18, CILP, CIRBP, CITED4, CLEC2D, CLK3, CLPB, CLTCL1, CNOT3, CNRIP1, COL14A1, COL9A3, COLEC12, COMTD1, COPS7B, CPNE1, CRIP3, CRYAB, CTAG2, CXXC5, DAGLA, DCAF15, DCAF4, DCLK1, DCN, DDX49, DDX5, DFFA, DHCR7, DLL3, DNAAF11, DNAH3, DOK4, DPY19L3, DTX1, DTX2, DUSP23, DZIP1, EBF1, ECRG4, EFS, ELAVL4, ELOVL4, EMC10, EML1, ENO1, EPHX3, ERAL1, ERI3, ERLEC1, ERP44, ESR1, ESS2, FAAH, FAAH2, FABP4, FAH, FAM219A, FAM86B1, FASN, FBXO27, FES, FEZ1, FGF7, FKBP8, FOSL2, FOXF1, FOXP4, FZD5, G6PC3, G6PD, GAB1, GAGE2B, GALK1, GASK1A, GET3, GIN1, GLO1, GPAA1, GRB14, GTF2H4, GTF3C5, GYG2, H2AC7, H2AC8, H3C10, H3C4, HAGH, HAUS5, HCN3, HGF, HLA-DQA2, HLCS, HNRNPA1, HNRNPA1L2, HOMER3, HRAS, HSD17B6, HSPA12A, HYKK, IGDCC4, IGF1, IGFBP6, IGFBPL1, IHH, IL12A, IL7R, INO80, INO80E, ITGA10, ITGA8, JAM3, KAT8, KCTD12, KDM5C, KHDC1, KIAA0408, KLHDC3, KLHL18, KLHL2, KLHL27, KLHL41, LAMC3, LARS2, LDLRAD3, LEMD2, LGALS7, LGALS7B, LHFPL6, LIMS3, LMF2, LMNB2, LMOD1, LPAR6, LRFN5, LRP8, LY6K, MAGEA10, MAGEB4, MAGEE1, MAP1B, MAPRE2, MCAT, MDH1B, MED12, MEF2C, MEN1, METTL18, MFSD2A, MICA, MMACHC, MMRN1, MNS1, MOSPD3, MROH6, MRPL11, MRPL37, MRPL58, MRPS34, MRTO4, MS4A5, MSH5, MTMR6, MTX1, MVD, MXD4, N4BP2L1, NABP2, NAP1L2, NAP1L3, NFKBID, NFKBIL1, NIBAN1, NKIRAS2, NLGN1, NOL3, NOSTRIN, NT5DC2, NUDT6, NVL, OGN, OIP5, OSCP1, OSGIN1, OTUD7A, P2RY10, P2RY14, PA2G4, PALMD, PCIF1, PCLAF, PCSK9, PDE1A, PDK2, PDLIM3, PEG3, PHKA2, PID1, PINX1, PKM, PLAT, PLD2, PLEKHA6, PLK4, PMP22, POLA2, PPIE, PPM1L, PRCP, PROM1, PRPF40B, PRR19, PRSS23, PSD3, PSMB2, PTGIS, PTPRN2, PXMP4, PYGO2, RAB10, RALY, RAVER1, RBM38, RBP7, RDH8, RELN, RGS19, RNF43, RNF8, RPL17, RPL21, RPL22L1, RPP25, RPRD2, RPS23, RPS25, RPTOR, RPUSD3, RSL1D1, RSL24D1, RSPO3, RTKN, RUSC2, RXRA, S100A7, SAC3D1, SAGE1, SAPCD1, SCAMP4, SCYL1, SDHAF1, SERPINF1, SETBP1, SETD7, SF3A2, SH3RF2, SHE, SHMT2, SHOC1, SIGIRR, SIM2, SLC12A2, SLC22A23, SLC29A3, SLC48A1, SLC6A16, SLIT2, SMARCB1, SMG9, SMIM29, SMOC1, SMUG1, SMYD4, SNRPA, SNX1, SPAG5, SPARCL1, SPDL1, SPON1, SPSB3, SSBP3, SSX3, STEAP4, STIM2, STOX1, SUSD5, SVOPL, SYNE4, SYNPO2, SYT11, SZT2, TAF1C, TARBP2, TAS2R14, TBL3, TCOF1, TDRD5, TEX264, TKTL1, TMBIM4, TMEM222, TMEM234, TMEM79, TP53AIP1, TPRA1, TRABD, TRIM65, TRNT1, TSHZ3, UBTF, UBXN11, UROC1, VPS52, VWA1, WDR90, YIF1B, ZC3H3, ZC3HC1, ZCCHC24, ZDHHC1, ZFPM2, ZFYVE19, ZNF134, ZNF318, ZNF333, ZNF335, ZNF414, ZNF530, ZNF550, ZNF556, ZNF559, ZNF585B, ZNF595, ZNF606, ZNF655, ZNF827, ZNRD2

Column: ijbsv14p0833s1.xlsx-metabolic-metmodule8
Caption: Table S1  Click here for additional data file
Genes (122): ACACA, ADAP1, ALOX15, ANKRD52, ARF3, ARHGAP33, ATL2, BMF, BRD3OS, CAPS, CDR2L, CFAP157, CRELD1, CSNK1E, CYB5R5, DDB1, DDR2, DIAPH1, DIRAS3, DNAL4, DPP7, DUOX2, DVL1, EIF4H, EML3, EPRS1, ERMAP, EXTL3, FAM9A, FHIP2B, FITM2, FKBP5, FNDC4, FZR1, GRAMD2A, HCFC1, IDH3B, ING5, JMJD7-PLA2G4B, KIF13B, KPNA6, LCN2, LENG8, LRG1, MAF1, MKNK1, MOGS, MRPL16, MTA3, MYNN, MYO10, MYSM1, NARS2, NCOA7, NEIL1, NICN1, NLGN4X, NOXA1, NPIPB15, NRDC, NSFL1C, NSUN5, NUDT13, OGG1, OGT, OLFM1, OR5K1, ORAI1, PARS2, PCBP4, PCDH7, PDSS2, PIGA, PIN4, PLA2G4B, PLA2G4F, POLE4, POMGNT1, POSTN, PPEF2, PPFIA1, PPP1R9B, PRDX5, PRIM1, PRRC2A, PTH2R, RAF1, RBCK1, RBM10, RHBDD2, SHLD2, SLC25A35, SLC9C2, SMIM14, SNX15, SPR, SSH1, STARD3, STEEP1, TBC1D3, TBC1D3C, TBC1D3F, TBC1D3H, THUMPD3, TMC5, TMEM125, TMEM150A, TMEM8B, TMEM94, TOM1, TRIT1, UHMK1, URM1, VAV1, VIT, VPS33B, VPS9D1, WDR6, YARS1, ZKSCAN3, ZMYND12, ZNF420

Column: ijbsv14p0833s1.xlsx-metabolic-metmodule9
Caption: Table S1  Click here for additional data file
Genes (102): AFG2A, ALS2, AP3B1, ATG2B, BCLAF1, BDP1, BICC1, BLTP2, C1QTNF3, C1QTNF6, CCDC125, CCDC141, CCDC15, CCDC186, CCDC33, CDO1, CEP57, CHD4, CLIP1, CRISPLD1, CYP2D6, DDX42, DGKE, DIO2, DMWD, DNMBP, DRG2, ECM2, EEA1, EHBP1, EMSY, EPHA3, EVI5, FBLN2, FBXO34, FCHO2, FOXN2, GABRG1, GAP43, GK5, GOLGA8A, HAS3, HHIP, HINT3, HIPK2, HMCN1, HSD17B8, IL17RD, IL6ST, ITCH, ITGBL1, JAM2, KCNE4, KIF3A, KMT2A, LRRTM2, LSM4, MAP2K3, MAP4, MIIP, MIS18BP1, MTDH, MTF1, NEURL4, NFAT5, NRK, OMD, OR51B5, PLXNA2, PRRC1, PRSS33, PTP4A2, RBAK, RBMX, RECQL5, RPP30, RUFY2, SBNO2, SEC62, SHISA3, SKI, SLC2A13, SLC9A1, SMARCC1, STARD13, STAU2, TANC2, TAS2R19, THBS4, THRA, THSD7B, TMEM45A, TRPC1, VAPB, VTI1A, WNT2B, XIAP, ZC3H11A, ZNF157, ZNF329, ZNF423, ZNF713

Column: ijbsv14p0833s1.xlsx-metabolic-metmodule10
Caption: Table S1  Click here for additional data file
Genes (83): ADIPOR1, AHCTF1, API5, BRCC3, BZW1, C3orf49, C5orf22, CALU, CAPRIN1, CCT2, CD46, CDC37, CNOT9, CREB1, CYB5R3, DNAJC11, ELK3, EXD2, EZR, GDI2, GGACT, GLUD1, GM2A, GNA13, H3C3, HNRNPAB, HOXA10, HOXA9, HSP90AB1, HSPD1, IPO7, KCND1, KCTD20, KITLG, LRRC49, MAGOH, MCL1, MRPL42, MXD1, NADK2, NOLC1, NOP2, OAZ2, OR7D2, PCNP, PIK3R6, PLAC8L1, PRR16, PSMD10, PTP4A1, RAB11FIP5, RAB8B, RAI2, RFX3, RGS5, RHOA, RNF41, RNFT1, RPRD1A, RRM1, SAE1, SLC44A4, SORT1, SP1, SREK1, SRPK1, SRSF2, SRSF3, STIP1, SYF2, SYNJ1, TGFBR2, TIMM23B, TNR, TPSAB1, TPSB2, TRA2B, TYMS, UBC, UBE2N, WBP11, ZDHHC2, ZNF317

Column: ijbsv14p0833s1.xlsx-metabolic-metmodule11
Caption: Table S1  Click here for additional data file
Genes (721): A1BG, AACS, ABCF2, ABITRAM, ABT1, ACAD11, ACADSB, ACADVL, ACSS1, ACTR1A, ADAMTS19, ADGRL3, ADH1C, ADPRS, ADRA2C, AGAP1, AGAP3, AGTRAP, AIG1, AIP, AKT1S1, ALG12, ALG14, ALG3, ALG9, ALKBH3, ALPG, ALX1, ALYREF, ANAPC4, ANKRD40CL, ANO1, ANO7, ANP32A, ANTKMT, ANXA10, AP2B1, APCDD1, APOOL, APRT, AQP2, ARF4, ARHGAP12, ARHGDIA, ARID3A, ARL10, ARL17A, ARL17B, ARL9, ARMCX2, ARMH3, ARV1, ASB1, ASPSCR1, ATG101, ATG4B, ATL3, ATP13A1, ATP2C2, ATP6V0A1, ATP6V0C, ATP6V1A, ATP9B, ATXN10, B4GALT7, BABAM2, BBS5, BCL2L1, BCL7C, BCO2, BEX1, BMP7, BOLA2, BOLA2B, C11orf65, C1orf122, C2orf42, C6, CA9, CACTIN, CALM2, CALM3, CANT1, CAPN5, CAPN9, CAPS2, CBX4, CCDC178, CCDC9, CCR6, CD24, CD2BP2, CD44, CD7, CDC5L, CDC6, CDCA3, CDCA7L, CDH1, CDK17, CDK2, CDK4, CDK9, CDKAL1, CEBPZ, CENPVL1, CEP85L, CFHR3, CFL1, CGAS, CHCHD3, CHCHD7, CHIT1, CHMP4B, CIAO1, CIMIP6, CISD2, CKS2, CLCC1, CLEC12A, CLEC1A, CLIC1, CLINT1, CLIP4, CLN3, COIL, COL11A2, COL17A1, COL25A1, COL4A5, COMMD9, COPE, COPS6, CORO1B, COX15, COX7A2L, CPSF1, CREB3L4, CRKL, CRMP1, CSNK2B, CTNNA3, CTNNAL1, CTSE, CWC15, CXADR, CYB561, CYB5B, CYB5R2, CYP27B1, CYP2C18, CYS1, DACT2, DAPK3, DCAF7, DCDC2, DDAH2, DDX41, DDX60, DEF8, DEFB106A, DEFB106B, DENND2B, DET1, DHX57, DHX9, DIP2A, DKC1, DLG5, DNAJC10, DNAJC22, DNMT3B, DPF2, DRAM1, DRAP1, DSEL, DSPP, DZIP1L, E4F1, EBAG9, ECD, EDC3, EHD2, EIF1AX, EIF2AK2, EIF2S3, EIF3C, EIF3CL, EIF3I, EIF4A3, ELFN2, ELP2, ELP4, EMC4, EMC8, ENOX1, EPB41L4B, ERBB2, EXO1, EXOSC9, FAM8A1, FANCG, FBXO11, FBXW2, FCHSD2, FCSK, FDPS, FDXACB1, FIGNL1, FIP1L1, FLNC, FLOT1, FLT4, FMO4, FN3KRP, FOXD1, FOXRED2, FRA10AC1, FSD1L, G3BP2, GABPA, GABRP, GAL3ST1, GAS2L3, GBF1, GDPD1, GDPD3, GKN1, GKN2, GLI1, GLRX2, GNAI2, GNB1, GOLGA8G, GOLGA8H, GOSR2, GPC3, GPD1L, GPM6B, GPS1, GRAMD1B, GRAPL, GSR, GSTM1, GSTM2, GSTO2, GSTP1, GTF2I, GYS2, H2AC17, H2AZ1, H2BC12, H2BC12L, H2BC3, H2BC9, H4C8, HAUS8, HEATR3, HEXIM1, HHEX, HK1, HMG20B, HNRNPDL, HNRNPF, HNRNPU, HOXC10, HOXC11, HOXC9, HOXD8, HPDL, HS3ST3B1, HSPA4, HSPG2, HUS1, ICMT, ID2, ID4, IDE, IFNK, IFRD2, IGSF8, IL13RA2, ILF2, IRX5, ISOC1, ITM2B, JAG2, JMJD4, JOSD2, KANSL3, KCNE3, KCTD6, KIAA0319L, KIAA0586, KIF21A, KIF5B, KLF13, KLHL23, KLHL35, KLK1, KLK11, KRT18, KRT85, LAMA2, LAMC1, LAMP1, LARGE1, LCLAT1, LDHA, LDHC, LGI2, LILRA4, LILRA6, LIN7C, LIPF, LMLN, LRCH2, LRCH4, LRFN4, LRP5, LRRC42, LRRN1, LSM10, LTBP3, LYRM7, MAD2L1, MAGEA1, MAGED4, MAGED4B, MAGI2, MAL, MAL2, MAMDC2, MAN1C1, MAP1S, MAP2K6, MAP3K1, MAP7D2, MAPRE1, MCMBP, MDH2, MEA1, MED31, MEGF11, METTL22, MFAP4, MFHAS1, MID1, MILR1, MKKS, MLF1, MMP25, MNMIP1, MOCS3, MORC1, MPDZ, MRPL10, MRPL20, MRPL28, MRPL30, MRPL55, MRPS15, MRPS16, MRPS23, MSI2, MSRA, MST1, MT-CO2, MT-CO3, MT-ND2, MT-ND3, MT1E, MT1F, MT1G, MT1H, MT1HL1, MT1M, MT1X, MT2A, MTARC2, MTMR11, MTUS1, MUC5AC, MUC5B, MUCL3, MXI1, MXRA5, MYCBP, NAA25, NACC2, NAGPA, NAPG, NARS1, NAT10, NAT14, NDUFB7, NDUFB9, NDUFC2, NEB, NECTIN3, NEFL, NEMP1, NINJ1, NIPA1, NMRAL1, NOCT, NOP9, NPAS2, NPPA, NPTX2, NPY5R, NR2C2, NRIP2, NT5C, NUDT16L1, NUDT4, NUDT4B, OASL, ODAD4, OLFM4, OLFML3, OR10H3, OSBP2, OSBPL7, OSGIN2, OTUD5, P4HB, PACS1, PAH, PAK2, PAK4, PAM, PAPOLG, PATJ, PAWR, PAXX, PCDH19, PCSK1N, PCYOX1L, PDCD2L, PDLIM5, PDXDC1, PEG10, PGA3, PGA4, PGA5, PGBD2, PGC, PGM2L1, PIAS1, PIAS3, PIAS4, PIK3AP1, PKP3, PLCB2, PLEC, PLEKHA7, PLEKHB2, PLEKHG4, PLPP2, PLSCR3, PMM2, POFUT4, POLD3, POLR1C, POLR2E, POLR2L, POM121, POU4F1, PPA2, PPARGC1B, PPIL1, PPM1N, PPP1CA, PPP1CC, PPP2R1A, PPTC7, PQBP1, PRAME, PRDX1, PREPL, PRICKLE4, PRKAG1, PRKD1, PRODH, PRPF31, PRPF38A, PRPS2, PRSS21, PRTFDC1, PRUNE1, PSEN2, PSMA5, PSMB1, PSMB9, PSMC2, PSMC5, PSMD12, PSME3, PTGER2, PTPRJ, PTRH2, PYROXD1, RAB11FIP1, RAB40B, RABGEF1, RABL6, RAD51B, RAG2, RAMAC, RASA1, RBBP7, RCAN3, RD3, RDH12, REG1A, REXO2, RFX5, RHBDD3, RHOD, RIC8A, RING1, RIOK3, RMND5A, RNASE1, RNF126, RNF39, RNF5, RNPS1, RPF1, RPP21, RPP25L, RPS7, RPSA, RRP36, RSPH10B, RTL8A, RTL8C, RTN4R, RUSC1, RYR1, S100A1, S100A10, S100A16, SACK1B, SALL2, SAMM50, SAP18, SAP25, SBK1, SCAMP3, SCAND3, SCFD2, SCG5, SDCCAG8, SDE2, SEC23B, SEC61G, SENP1, SEPHS2, SERINC5, SETD2, SETDB2, SF3B5, SH3KBP1, SHFL, SHQ1, SLAIN2, SLC19A3, SLC1A4, SLC25A33, SLC25A39, SLC35A2, SLC35C1, SLC36A1, SLC3A2, SLC41A3, SLC7A2, SLC7A7, SLCO2A1, SLK, SLX4, SNF8, SNRNP40, SNRPC, SNRPD1, SNX17, SOSTDC1, SOX30, SPAM1, SPATA1, SPATS2, SPCS1, SPDYE1, SPINK1, SQSTM1, SRRD, SRSF11, SSBP4, SSR1, STAC, STAM2, STARD9, STAT2, SUDS3, SULF2, SULT1C2, SUV39H2, SYCP3, SYNDIG1L, SYNGR3, SYNPO, TAB1, TACC3, TAPBP, TARS3, TATDN1, TBC1D22A, TBX15, TBX21, TCF12, TCIM, TCP1, TCP11L1, TEPSIN, TFDP1, TFF2, TIGD7, TIMCC, TIMM10, TIMM13, TIMM17A, TIMM44, TK1, TKT, TLDC2, TLE3, TLN2, TMC7, TMED4, TMEM100, TMEM126A, TMEM132A, TMEM170B, TMEM214, TMEM259, TMEM38A, TMEM86A, TMEM9, TMX2, TMX4, TNFSF9, TOMM6, TRAF7, TRAM1, TREX1, TRIM27, TRIM39, TRIM39-RPP21, TRNP1, TRUB1, TSLIG1, TSLIG3A, TSN, TSPAN13, TTC13, TTC27, TUBA1C, TUBB2B, TUBG1, TUFM, TXNL4A, UBE2M, UBE4B, UBL4A, UBXN2B, UHRF1, UQCC4, USP21, USP7, UTP20, UVSSA, VAT1, VPS25, VPS26B, VPS29, VSIR, WDR24, WDR4, WDR73, XK, YDJC, YWHAZ, ZBED3, ZCCHC7, ZFAT, ZFHX2, ZFP28, ZFP36L2, ZKSCAN4, ZMYM6, ZNF100, ZNF106, ZNF19, ZNF219, ZNF385A, ZNF470, ZNF484, ZNF597, ZNF624, ZNF626, ZNF689, ZNF764, ZNF77, ZNF850, ZNF879, ZPBP, ZRSR2, ZSCAN18, ZSWIM3, ZW10

Column: ijbsv14p0833s1.xlsx-metabolic-metmodule12
Caption: Table S1  Click here for additional data file
Genes (81): ABCE1, ADK, ALDH3A1, ANAPC1, ANXA9, AQR, ATP6V1C2, BPIFB1, BPNT2, CCDC51, CCNG1, CDC42EP2, CEP350, CGNL1, CLDN18, CXCL16, DBNDD1, DHX32, DIPK1C, DNAJA3, DORIP1, FAM117A, FAM169A, FDXR, FPR1, FUT9, GJB3, GPC4, GRHL1, H3-4, HMGN3, HSD3B7, HSPE1, ID3, ISL1, ISYNA1, KCTD13, KLK7, KRT17, LANCL1, LIME1, LTF, NME5, NOP16, NPDC1, NPTX1, NUP50, NUP98, PAICS, PDIA5, PHB1, PLCL2, PNO1, POMP, PPP1R9A, PRELID3A, PROCR, PRR7, PSMG1, PTPRZ1, RAB27A, RUVBL1, SEC61A1, SKA1, SLC52A2, SPRY2, STK32B, STX6, TFCP2L1, TNFRSF10B, TPPP3, TRAP1, TRIM24, TXNDC9, UGT2B15, URB2, UTP4, WDR12, ZMYND15, ZNF630, ZNF662

Column: ijbsv14p0833s1.xlsx-metabolic-metmodule13
Caption: Table S1  Click here for additional data file
Genes (81): ADSL, ANLN, ANP32E, ARFGAP3, ARRDC4, ASPM, BOP1, CADPS2, CAMKMT, CASD1, CDC20, CDCA5, CDK1, CENPE, CENPF, CEP55, CHID1, CKS1B, CREB3L2, CSE1L, CXCR6, DLGAP5, DPM1, DTNBP1, EMP3, FUT8, GIMAP5, GPHA2, HERPUD1, HMMR, HNRNPH1, ICAM2, ISCA2, KIF14, KIF20A, KIF23, KIF2C, LAMA5, LBR, MACROH2A2, MCM4, METTL5, MKI67, MRGBP, MRPL54, MTFR2, NEK2, NNT, NUSAP1, PRC1, PROZ, PTTG1, RNASEH2A, RPP40, RUMY1, RUMY2, RUMY3, RUMY4, SACK1D, SEL1L, SEL1L3, SELENOK, SLAMF6, SLC36A4, SNX6, SRF, ST6GALNAC1, SWT1, TMED10, TNNC1, TOP2A, TPX2, TXNDC11, UBE2C, UBE2D3, UCK2, WDR83OS, ZNF175, ZNF266, ZNF285, ZWINT

Column: ijbsv14p0833s1.xlsx-metabolic-metmodule14
Caption: Table S1  Click here for additional data file
Genes (373): ABCG4, ABHD2, ACTR1B, ADAM9, ADH5, AFP, AGPAT2, AKR7A2, ALDH5A1, ALDOC, ALG1, ALG6, ALG8, ANKRD13C, ANXA11, ANXA4, APC, APEX2, APPL2, ARHGAP27, ARL4A, ARLN, ARPC4, ARRB2, ASCC3, ATP6AP1, BAIAP2L2, BBS7, BCL11B, BTNL3, C12orf75, C2CD3, CA8, CAP1, CAPG, CAPN15, CAPZA1, CASP3, CCDC126, CCDC154, CCDC22, CD22, CD2AP, CDC73, CDH10, CDIP1, CDK11A, CDK11B, CDS1, CDS2, CEBPG, CELSR2, CEP192, CEP20, CEP57L1, CERS2, CFAP410, CHMP1A, CIAPIN1, CILK1, CISH, CLCN5, CLTB, CMBL, CMC2, CMIP, CNIH4, CNOT10, CNPY1, COG4, COG8, COLEC11, COMMD7, COP1, CORO2A, CRIP1, CSNK1D, CSTF3, CXCR5, DBN1, DCAF8, DGCR8, DNPEP, DOP1B, DR1, DSP, DYNC2I2, DYNLL1, EEF1A1, EIF3A, ELOVL1, EPS8L2, ETHE1, EWSR1, F2RL3, FAM149B1, FAM161A, FAM163A, FAM222B, FANCM, FCGRT, FEM1A, FGFRL1, FIBP, FLAD1, FLNB, FSIP2, FST, GALT, GCNT3, GCOM1, GFER, GFPT1, GGCX, GJB1, GLB1L, GLB1L3, GP6, GPATCH8, GRN, GSPT1, GYPB, H2AC11, H3-3A, HAS1, HCFC2, HMOX1, HNMT, HNRNPD, HP1BP3, HS2ST1, HYAL3, HYDIN, IAH1, IDH1, IFNA16, IFNW1, IL18, IL22, IL22RA1, IL27RA, INTS2, ITGA3, JAGN1, JUND, JUP, KCTD5, KIAA1217, KLHL26, KLHL9, KREMEN2, KRT8, KRTAP4-11, LGALS4, LNX2, LOC730098, LRP2BP, LRRC8D, LSG1, LSM7, MAP1LC3B, MAPK3, MAPK6, MAPKAPK5, METAP1, MICU1, MIX23, MPG, MRPL13, MRPS10, MRPS11, MRPS28, MSRB1, MTM1, MTMR14, MTRFR, MUS81, MUTYH, MYH9, MYL12A, MYL12B, NAAA, NACC1, NAPRT, NAV2, NCEH1, NCK2, NCSTN, NDST1, NDUFA12, NDUFAF3, NDUFB3, NDUFB5, NGEF, NHSL1, NIPA2, NIT1, NME3, NOL4L, NONO, NOP10, NRBP1, NRIP1, NUBP2, NUDT9, NUP93, OCLN, OGFOD1, OR6A2, OSBPL2, PACRG, PCGF6, PCYT1A, PDF, PDS5A, PEF1, PEX13, PFDN1, PFN1, PHF23, PIK3CB, PITRM1, PKN2, PLA2G15, PLAA, PLD3, PLIN2, PLIN3, PLOD1, PNP, PNPO, POLR1A, POLR2D, PPM1G, PPP1R16B, PPP1R2, PPP4C, PREP, PRPH2, PRR15, PTPN18, RAB18, RAD18, RAD23B, RALB, RBM28, RGR, RHPN2, RIPK3, RNF103, RNF125, RNF7, RNGTT, ROBO3, ROPN1B, RPGR, RPL34, RPP14, RPP38, RPRD1B, RPS27L, RPS6KA3, RRAS, RRAS2, RTCA, RTN4IP1, SACK1E, SASS6, SCP2, SDF4, SEC13, SEC23A, SELENOI, SELENOW, SEMA3F, SF3B3, SF3B4, SFMBT1, SFT2D3, SGMS2, SH3GL1, SHC2, SHTN1, SIRPD, SLC11A2, SLC16A3, SLC17A5, SLC22A24, SLC35A3, SLC37A1, SLC45A3, SLC66A1, SLC8A3, SLCO3A1, SLX1A, SLX1B, SMAP1, SMARCAD1, SMC2, SMN1, SNIP1, SNX7, SPAG1, SPAG16, SS18, SSH3, ST8SIA5, STK24, STK3, STUB1, STX1B, STX7, SUPT20H, SYNGR1, TBP, TCAP, TDP2, TDRD7, TGM2, TIAL1, TIMM17B, TLNRD1, TM9SF4, TMED1, TMEM115, TMEM14B, TMEM165, TMEM183A, TMEM219, TMEM266, TMEM41A, TMEM87B, TNFRSF14, TNFRSF21, TNFSF12-TNFSF13, TNFSF13, TNIP2, TOM1L1, TP53I3, TRIM11, TRMT10C, TSFM, TSPAN1, TSPAN14, TSTD1, TTC39A, TXLNG, TXNDC12, TYW3, UBA3, USH1C, USP30, USP44, VANGL1, VBP1, VIL1, VPS26C, WAPL, WDR45B, WDR82, WHAMM, WTIP, ZBTB45, ZC3H18, ZDHHC14, ZDHHC5, ZFAND2B, ZFX, ZNF177, ZNF598, ZNF644, ZNF672, ZNF780A

Column: ijbsv14p0833s1.xlsx-metabolic-metmodule15
Caption: Table S1  Click here for additional data file
Genes (133): ABCC2, AEBP1, ALDH1A3, ANOS1, AQP7, ASPN, BGN, C1R, C1orf54, C3, CALD1, CANX, CCN4, CD109, CDH11, COL12A1, COL15A1, COL18A1, COL1A1, COL1A2, COL3A1, COL4A1, COL4A2, COL5A2, COL6A3, CREBRF, CRYBA2, CSGALNACT2, CTHRC1, CTSK, CYP7B1, DCDC1, DNAJB13, DOK7, DPYSL3, EDNRA, EED, EMC9, EMILIN1, FAM24B, FAP, FBN1, FEV, FKBP10, FNDC1, FRMD6, FSTL1, GCSAM, GFRA2, GGNBP2, GJA1, GLIS2, GREM1, GSTA3, GUCY1A1, GUCY1B1, GXYLT2, HTR1F, IER5L, IFI6, IFT57, IGFBP7, IL17RC, INMT, IQCJ-SCHIP1, ISX, ITGB8, KCNJ8, KCNRG, KDM8, KLB, LAMA4, LAMP2, LMCD1, LOXL1, LRRC28, LRRC32, LTBP1, LTBP2, MADCAM1, MAP4K4, MCRS1, MGP, MROH1, MXRA8, NEU4, NID2, NINJ2, NNMT, NUDCD1, OLFML2B, PDGFRB, PHF10, PLA1A, PLS3, PNMA8A, PODN, PXDN, RAB31, RAI14, RALBP1, RARRES2, RASA4, RDH5, RIMBP2, RTN4, SCD, SCHIP1, SEPTIN7, SERPINH1, SFRP4, SLC24A3, SLC35B1, SLC5A9, SOWAHA, SPARC, SPON2, STKLD1, SULF1, SYNDIG1, TACC1, TCEAL4, THBS2, THY1, TIMP1, TMEM158, TMEM25, TMEM37, TRIO, TWIST1, UBE2U, WWTR1, ZNF34

Column: ijbsv14p0833s1.xlsx-metabolic-metmodule16
Caption: Table S1  Click here for additional data file
Genes (56): ADCY4, ALDH1A2, ARID4B, ART3, ATP6AP2, C1QL1, CCDC157, CCT3, CETN1, CLEC12B, CLEC4M, DKKL1, DRC3, DUX1, EARS2, EEF1AKMT2, ELOVL3, F9, FYCO1, GLP1R, KATNA1, KCNIP3, KCTD4, LNP1, LPGAT1, MRNIP, NAA20, NDP, OPRPN, OR2C1, OR2L2, PRG4, RALA, RASSF4, RBM34, SCT, SERPINB12, SERPINE2, SGCB, SNAI2, SPIN2A, SPTLC1, SRD5A2, TELO2, THPO, TMEFF1, TMEM121, TRPM3, TUBGCP3, VASH1, VCAN, WDR97, WNT7B, ZNF221, ZNF230, ZNF501

Column: ijbsv14p0833s1.xlsx-metabolic-metmodule17
Caption: Table S1  Click here for additional data file
Genes (66): ACSL3, ANG, AP3D1, AP4M1, ARL14EP, ASF1A, ATP13A4, B3GAT3, C9orf152, CACYBP, CCDC86, CCNB1, CEP15, CREB3L1, DARS2, EFNA3, EIF2AK3, ELAPOR1, EPYC, FARSB, FGD5, FOXA3, GLT8D1, GPBP1, GSE1, HSF2, INSIG2, ITFG2, MAGED1, MAGEH1, MCEE, MIPEP, MNX1, MRPL27, NANS, NCAPH, NDUFA5, NUDT5, OS9, PARD6A, PBK, PDIA4, PPFIBP2, PUS7, RNASE4, RNF146, SC5D, SEC61B, SH3BGRL2, SLC35E3, SP140, TADA2B, TCEA3, THUMPD1, TMEM263, TRIM29, UBA5, UBB, UQCC6, USP19, USP49, WIPI1, ZCRB1, ZIC4, ZNF350, ZNF665

Column: ijbsv14p0833s1.xlsx-metabolic-metmodule18
Caption: Table S1  Click here for additional data file
Genes (62): ACBD6, ADRM1, ARHGAP39, C8orf33, CABYR, CDCA8, CHCHD2, CNPY3, CRELD2, CTSA, CTU2, DDX27, DDX56, DPH2, EDEM2, EIF3B, EIF6, EVPL, FBXL6, FKBP11, GEMIN5, GET4, GNL2, GRINA, KDM1B, KIFC3, LAD1, MANBAL, MAZ, MYOM2, NELFCD, PDRG1, PEDS1-UBE2V1, PIGU, PLOD3, PPIA, PPP1R14B, PSMA7, PSMD1, PSMD14, PSORS1C1, RAB5IF, RTF2, SACK1H, SEC11C, SLC5A6, SNCAIP, SNX8, SP6, SURF6, TAB3, TMEM74B, TMOD2, TMPRSS11D, TOMM34, TTC39C, UBE2V1, YTHDF1, YWHAB, ZFP69B, ZMPSTE24, ZNF569
